Source: Rummagene, which extracts columns of genes from supplementary tables. Genes are given as human symbols even where the study used another organism, and not in the table's order.

Genes (15): BMP1, C9, CA6, CHRDL1, CNDP1, CRP, EGFR, IGFBP2, KIT, KLK7, LRIG3, MMP12, MMP7, MRC1, SERPINA3
Column: 1559-0275-11-32-S1.doc-0-Protein
Caption: We generated proteomic data with SOMAscan V2, which measures **1**  Additional file 1Candidate protein biomarkers identified in training  Click here for file

Genes (47): ACP1, ANGPT1, APP, BDNF, C3, CASP3, CCL5, CSK, CTSA, DKK4, EIF5A, GDI2, GRK2, GSK3A, HSP90AA1, HSP90AB1, HSPA1A, IDE, KPNB1, LTA4H, MAPK1, MAPK3, MAPKAPK3, MDH1, MDK, MMP9, NACA, PAFAH1B2, PDGFB, PF4, PPBP, PPIA, PRDX1, PRKACA, PRKCI, RAC1, RPS6KA3, RPS7, SERPINE1, SERPINE2, SPARC, STIP1, THBS1, TIMP3, UBE2I, UBE2N, UFC1
Column: 1559-0275-11-32-S4.doc-0-Protein
Caption: called SMVs to characterize potential preanalytic variability imparted by blood sample collection and processing [22-2**4**]  Additional file 4Protein components of the SMV vectors  Click here for file

Paper: PMC4123246
